Paper: PMC10305495
Gene lists read by software from the paper's tables and supplementary files (Rummagene). Names were converted to human gene symbols, whatever the organism studied; row order is not kept.

Column: proteomes-11-00021.pdf-1-Protein_Target
Genes (5): ACE2, AGTR1, JUN, NR1I2, PPARG
